Gene lists read by software from the paper's tables and supplementary files (Rummagene). Names were converted to human gene symbols, whatever the organism studied; row order is not kept.

Genes (6): ALG9, MT-ATP6, MT-CO1, MT-CO3, TAF10, TRAF3IP2
Column: elife-38904-supp3.xlsx-Sheet1-Gene_Primer_Name
Caption: DNA (COX1, ATP6, COX3, ATP9, tRNA – primer picked around tQ(UUG)Q gene) were used (**Supplementary file 3**)  Primer pairs used for quantifying mtDNA copy number using quantitative PCR

Paper: PMC6366901
